Gene lists read by software from the paper's tables and supplementary files (Rummagene). Names were converted to human gene symbols, whatever the organism studied; row order is not kept.

Genes (6): QSOX1, VKORC1, PRDX4, PDIA3, TXNDC5, GPX7
Column: main.nxml--ER_oxidoreductase

Paper: PMC7251249
